Paper: PMC11336960
Gene lists read by software from the paper's tables and supplementary files (Rummagene). Names were converted to human gene symbols, whatever the organism studied; row order is not kept.

Column: ADVS-11-2306237-s001.docx-1-Target_Antigen
Genes (16): ANXA2 ARG1 CCR2 CD68 GAPDH HMGB1 IL10 IL6 MMP2 MMP3 MMP9 MRC1 MYC NINJ1 PECAM1 TLR4

Column: ADVS-11-2306237-s001.docx-4-Gene_Name
Genes (111): ABCB10 ACAA2 ACP1 AFG2A AKR1B1 ANXA2 ARPC5 BLMH BMS1 C1orf35 CAND1 CDK4 CEBPZOS CKMT1B CMSS1 COXFA4 CPNE3 CSNK2A1 DAD1 DDX10 DHX29 DHX36 DNAH17 DNAH8 ECT2 EDC3 ELP3 ERO1A FHL1 FMR1 FN1 FSTL1 GART GEMIN5 GIGYF2 GNG5 HNRNPU HSD17B12 HSPA14 HTT ILF3 KIF2C KRT5 LGALS1 LRRC47 LZTS2 MAP7D1 MBNL1 MCM5 MCM7 MKRN2 MRI1 MRPL11 MRPS12 MRPS18B MRPS23 MTCH2 MYH14 NARS1 NDUFB10 NDUFS3 NIPSNAP1 NIPSNAP2 NMD3 NOC2L NOD1 NOTCH2 NOX3 NSUN6 NUCB2 NUMA1 PARP1 PCID2 PDCD4 PHB1 PLS3 PRAF2 PRDX6 PRKAG1 PRMT3 PRORP RBM15 RNGTT RPL36A RPS5 RRP1B RSL1D1 RTN3 SACS SEC63 SF1 SMARCA5 SNRPD1 SNX27 SPRR2D SPTBN2 SRPK2 ST3GAL1 STON2 TASOR TMEM184B TRIP6 TRMU UQCRC2 USO1 VDAC1 VDAC2 VDAC3 VN1R5 XPO5 ZFR

Column: ADVS-11-2306237-s001.docx-5-Gene_Name
Genes (72): AHSG ANPEP ANXA2 BCL10 BGN BIRC3 BTK CAV1 CD14 CD36 CIRBP CNPY3 CNPY4 DCN DEFB4A DEFB4B EGFR F2RL1 HGS HMGB1 HSP90B1 HSPA14 HSPA4 HSPA8 IKBKG IL17RD IRAK1 IRAK2 IRAK4 LY86 LY96 MAL MAPK8IP3 MBL2 MMP9 MYD88 MYH9 NEU1 NOX4 PIK3CD PPP4C PRKCZ RIPK2 RNF216 SERTAD1 SFTPA1 SFTPA2 SFTPD SIGIRR SMAD3 SMPDL3B SRC STK11IP STUB1 SYK TBK1 TICAM1 TICAM2 TIRAP TLR1 TLR4 TLR5 TLR6 TMED7 TNFSF9 TOLLIP TRAF3 TRAF6 TREM1 TRIM69 UBQLN1 WDFY1
